Paper: PMC13669344 (part 4 of 11)
Gene lists read by software from the paper's tables and supplementary files (Rummagene). Names were converted to human gene symbols, whatever the organism studied; row order is not kept.

Column: 41467_2026_76814_MOESM3_ESM.xlsx-A-PTB_scRNA_seq_signature_gen-Unnamed_7
Genes (1735): AAMDC, AARD, ABCA1, ABCA3, ABCA8, ABCB8, ABCC1, ABHD11, ABHD17C, ABHD2, ABI2, ABLIM1, ABO, ABTB1, ACAA1, ACACA, ACADL, ACADVL, ACCS, ACKR4, ACOT8, ACOT9, ACOX1, ACOX2, ACOX3, ACSF2, ACTN4, ACTR1A, ADAM9, ADCY6, ADCY9, ADD1, ADGRD1, ADGRF5, ADGRG6, ADGRV1, ADHFE1, ADI1, ADIRF, ADK, ADRB1, ADRB2, AFDN, AFG3L2, AGAP3, AGER, AGR3, AGRN, AGTPBP1, AHCYL2, AHI1, AHNAK, AHR, AJUBA, AK1, AKAP11, AKAP6, AKR1C3, AKTIP, ALCAM, ALDH3A1, ALDH3A2, ALDH3B1, ALPP, ALS2, ALS2CL, AMH, AMIGO1, AMN, AMOTL1, AMOTL2, AMT, ANG, ANKRD1, ANKRD13A, ANKRD27, ANKRD29, ANKRD37, ANKRD50, ANKRD6, ANKRD65, ANKRD9, ANKS1A, ANO6, ANO8, ANOS1, ANXA1, ANXA11, ANXA2, ANXA3, ANXA4, ANXA8, AP1G2, AP1M2, AP1S3, APBB1, APBB2, APLP2, APP, AQP1, AQP4, AQP5, ARAP2, ARHGAP21, ARHGAP23, ARHGAP24, ARHGAP29, ARHGAP31, ARHGAP35, ARHGAP44, ARHGAP5, ARHGAP8, ARHGEF10, ARHGEF12, ARHGEF16, ARHGEF17, ARHGEF2, ARHGEF26, ARHGEF33, ARHGEF4, ARHGEF5, ARL13B, ARL16, ARMC2, ARNT, ARNT2, ARRB1, ARRDC1, ARRDC3, ARSD, ARSJ, ASAH1, ASAP3, ASB3, ASPG, ATF3, ATG2B, ATN1, ATOH8, ATP10A, ATP11A, ATP13A4, ATP1A1, ATP1B1, ATP2B4, ATP2C2, ATP8A1, ATP9A, ATXN2, AVPI1, AXIN2, B3GALNT1, B3GALT4, B3GNT2, B3GNT7, B3GNT8, B4GAT1, BAD, BAIAP2, BAIAP2L1, BBS1, BBS10, BBS7, BCAM, BCAP29, BCAT2, BCL2L1, BCL2L13, BCL9L, BCR, BDNF, BEND7, BEX3, BFAR, BICDL2, BKGD, BLVRB, BMP2, BMPR1A, BMPR1B, BMPR2, BNIPL, BOK, BRF2, BSDC1, BSPRY, BTBD16, BTBD6, BTBD8, BTBD9, BTC, BTG3, C10orf67, C11orf52, C12orf76, C14orf132, C17orf113, C19orf33, C1orf116, C1orf198, C1orf210, C2orf68, C2orf92, C3orf52, C4BPA, C4BPB, C6orf132, C8orf58, CABCOCO1, CABLES1, CACFD1, CACNA2D2, CACNA2D3, CACNG4, CADM1, CADM4, CALCOCO1, CALM2, CAMK2G, CAMSAP3, CAP2, CAPN13, CAPN2, CAPN3, CAPN9, CARMIL1, CASD1, CASP6, CASZ1, CAT, CATSPERG, CAV1, CAV2, CAVIN1, CAVIN2, CBR1, CCBE1, CCDC12, CCDC183, CCDC24, CCDC6, CCDC68, CCDC85A, CCDC85C, CCDC9B, CCN1, CCND1, CCND3, CCNJL, CCNY, CCP110, CD151, CD24, CD46, CD47, CD55, CD9, CDC42BPA, CDC42BPG, CDC50B, CDH1, CDK3, CDKL1, CDKL2, CDKL5, CDKN2B, CDON, CDR2L, CEACAM19, CEACAM5, CEACAM6, CELSR1, CEMIP2, CEP170B, CEP70, CEP72, CEP89, CERS2, CERS4, CFL2, CFLAR, CGN, CGNL1, CHCHD6, CHKA, CHMP4C, CHP1, CHST10, CIRBP, CITED4, CKB, CLBA1, CLDN12, CLDN18, CLDN3, CLDN4, CLDN7, CLDN9, CLEC16A, CLEC18A, CLIC3, CLIC5, CLIP4, CLUL1, CMBL, CMTM4, CMTM8, CNKSR1, CNKSR2, CNN3, CNNM3, CNNM4, CNOT12, CNOT8, CNTN6, CNTROB, COBL, COBLL1, COL12A1, COL28A1, COL4A1, COL4A2, COL4A3, COL4A4, COL4A5, COL4A6, COL8A1, COMMD2, COMT, COQ8B, COQ9, CPAMD8, CPEB2, CPLANE1, CPM, CPNE3, CRACR2B, CRADD, CRB3, CRELD1, CRIP1, CRIP2, CRK, CRLS1, CRY2, CRYAB, CRYBG2, CRYZ, CSPG5, CSRP1, CST6, CTDSPL, CTF1, CTIF, CTNNA1, CTNNBIP1, CTNND1, CTPS2, CTSE, CTSO, CTTN, CUEDC1, CUX1, CXADR, CYB561, CYB5A, CYB5B, CYB5R2, CYB5R3, CYBRD1, CYP2S1, CYP39A1, CYP4B1, CYP4X1, CYP4Z1, CYP51A1, CYS1, CYSTM1, CYTH2, D2HGDH, DAAM1, DAAM2, DAB2IP, DAG1, DAGLA, DAPK1, DAPK2, DAPK3, DBNDD1, DCBLD2, DCDC2, DCTN2, DCTN4, DDAH1, DDR1, DDRGK1, DENND2C, DENND3, DENND6A, DENND6B, DERA, DESI2, DGCR2, DGKD, DHCR24, DHRS3, DIAPH2, DIAPH3, DIPK2A, DIXDC1, DKK1, DLC1, DLG5, DMD, DMKN, DMPK, DMTN, DMWD, DNAAF5, DNAH11, DNAH14, DNAH17, DNAH7, DNALI1, DNM2, DNM3, DOCK1, DOCK4, DOCK5, DOK4, DOK7, DOT1L, DPY19L1, DPYSL2, DRC11, DRC4, DSG2, DSP, DST, DSTN, DTX4, DUOX2, DUOXA1, DUSP1, DUSP18, DUSP3, DUSP8, DVL1, DYNLRB1, DYRK1B, EBPL, ECHDC1, ECHDC2, ECHDC3, ECI1, EDEM1, EDIL3, EDN1, EEF2K, EFCAB6, EFCAB7, EFEMP1, EFHC1, EFNA1, EFNB2, EFR3B, EGFR, EGLN2, EHBP1, EHD1, EHD2, ELF3, ELMO3, ELOVL1, ELOVL5, ELOVL7, EMP1, EMP2, ENDOV, ENKD1, ENO2, ENPP4, ENPP5, ENTPD3, EPAS1, EPB41L4A, EPB41L4B, EPB41L5, EPCAM, EPDR1, EPHB3, EPHX3, EPN2, EPPK1, EPS8L1, EPS8L2, ERBB2, ERBB3, ERGIC1, ERICH2, ERP27, ERRFI1, ESRP1, ESRP2, ESYT3, ETAA1, EVA1A, EVC, EVI5, EVI5L, EVPL, EXD2, EXOC6B, EXPH5, EXT1, EYA4, EZR, F11R, F2RL1, F3, FAAH, FAAH2, FADS3, FAIM, FAM107B, FAM110C, FAM167A, FAM174A, FAM174B, FAM177A1, FAM184A, FAM193B, FAM219B, FAM221A, FAM234B, FAM3B, FAM47E, FARP1, FAS, FAXC, FAXDC2, FBLN5, FBN3, FBXL2, FBXL3, FBXO3, FBXO34, FBXO7, FER, FERMT2, FGD4, FGFR2, FHL1, FILIP1, FKBP1B, FKBP9, FLCN, FLNA, FLNB, FLRT3, FMO2, FN3K, FNBP1L, FOLR1, FOSB, FOXA1, FOXA2, FOXJ1, FOXJ3, FOXP1, FRAS1, FRK, FRMD3, FRY, FSTL3, FXR2, FXYD3, FYB2, FZD2, FZD5, FZD6, FZD8, FZR1, GAB1, GABRE, GAL3ST1, GALNT13, GALNT18, GALNT5, GANC, GAPVD1, GAS6, GATA6, GATAD1, GATD1, GCLM, GCNT2, GDF15, GEMIN4, GGT6, GGT7, GIPC1, GJA1, GK5, GKN2, GLCCI1, GLIS2, GLS, GNA11, GNAQ, GOLGA8B, GOLPH3, GPC1, GPC4, GPC5, GPD1L, GPM6A, GPR39, GPRC5A, GPRIN2, GRAMD1C, GRAMD2A, GRB7, GRHL2, GRIP1, GRK5, GSAP, GSDMB, GSE1, GSK3B, GSN, GSTA4, GSTO2, GSTP1, GTF2I, GTF2IRD1, GYPE, HACD1, HACD3, HACD4, HBEGF, HDAC11, HDAC7, HEG1, HEXD, HGSNAT, HIP1, HMGN3, HNF1B, HOMER1, HOMER2, HOOK1, HOOK2, HOPX, HPCAL1, HPN, HPS5, HRCT1, HSBP1L1, HSD17B11, HSD17B4, HSD17B6, HSDL2, HSPB1, HSPB8, HSPG2, HYAL1, HYAL2, ICA1, ICAM1, ICAM4, ICAM5, ID1, ID3, ID4, IFI27, IFI27L1, IFT140, IFT43, IFT57, IFT80, IFT81, IFT88, IGF1R, IGFALS, IGFBP7, IGIP, IGSF3, IHH, IL18, IL34, IL6R, ILDR1, IMPA2, INAVA, INF2, INO80E, INPP5B, INPP5K, INPPL1, INSR, IQCE, IQCH, IRAK1BP1, IRF6, IRX1, IRX2, IRX5, ITFG1, ITGA2, ITGA3, ITGA9, ITGB4, ITGB6, ITLN2, ITM2B, ITPKC, ITPR3, ITPRID2, IYD, IZUMO4, JADE1, JAG2, JPH1, JPT2, JUN, JUND, JUP, KANK1, KANK2, KANK4, KANSL1L, KANSL3, KAZN, KCNA4, KCNS3, KCNT2, KDF1, KDSR, KHDRBS2, KHDRBS3, KIAA0319L, KIAA0408, KIAA0753, KIAA1217, KIAA1328, KIAA1671, KIAA1958, KIF12, KIF1C, KIF3A, KIF9, KIFC3, KL, KLC1, KLC3, KLC4, KLF10, KLF15, KLF5, KLF6, KLF8, KLHDC2, KLHDC9, KLHL24, KLHL29, KLHL31, KLHL7, KLK10, KLK11, KLRG2, KPNA3, KRT13, KRT15, KRT19, KRT4, KRT7, KRT8, KRTCAP3, L3MBTL1, L3MBTL4, LAMA3, LAMA5, LAMB2, LAMB3, LAMC1, LAMC2, LAPTM4B, LARGE2, LARP4B, LATS2, LCAT, LCN12, LDLR, LEPROT, LGALS3, LGALS3BP, LGALS8, LIMCH1, LIMD1, LIMS2, LIN7A, LIN9, LIPH, LLGL2, LMAN2L, LMBRD1, LMNA, LMNTD2, LMO3, LMO7, LMTK1, LMTK2, LMTK3, LNX2, LONRF2, LONRF3, LPCAT1, LPCAT3, LPIN2, LPIN3, LRATD2, LRBA, LRCH2, LRIG1, LRP11, LRP5, LRP6, LRRC1, LRRC19, LRRC2, LRRC75B, LRRFIP1, LRRN4, LSR, LTBP3, LTBP4, LTBR, LURAP1L, LY6E, LYRM9, LZTS3, MAB21L4, MACC1, MACROD1, MAFK, MAGI1, MAGI3, MAL2, MALRD1, MANSC1, MAOA, MAP1LC3A, MAP2, MAP3K21, MAP3K9, MAP6, MAP7, MAP7D1, MAP9, MAPK15, MAPK4, MARK3, MARVELD2, MARVELD3, MAST4, MATN3, MB21D2, MBIP, MBOAT1, MBOAT2, MCOLN3, MCU, MEAF6, MECOM, MED25, MEGF6, MEGF9, MEX3D, MFHAS1, MFSD6, MGAT3, MGAT4B, MGLL, MGST1, MIA2, MICA, MICAL2, MICALL2, MICU1, MID1, MIEF2, MINDY1, MINDY2, MISP, MKNK2, MLH3, MLLT10, MLPH, MLX, MMP15, MMP24, MMP24OS, MMP28, MMS19, MNMIP1, MOCS1, MOK, MORN4, MPDZ, MPP3, MPP7, MPPE1, MPRIP, MPZL2, MPZL3, MROH1, MS4A15, MSL1, MSLN, MST1R, MTA3, MTCL3, MTERF2, MTURN, MUC1, MUC15, MUC20, MUC3A, MVB12B, MVK, MYADM, MYEF2, MYH14, MYH15, MYL6, MYL9, MYLIP, MYO10, MYO1B, MYO1C, MYO1D, MYO5B, MYO5C, MYO6, MYO9A, MYOF, MYORG, MYRF, MYZAP, N4BP1, NAA60, NAPEPLD, NAPSA, NATD1, NAV2, NBEAL1, NBEAL2, NCAPH2, NCKAP1, NCKAP5, NCOA7, NCOR2, NDFIP2, NDNF, NDRG1, NDST1, NEBL, NECAB3, NECTIN2, NECTIN3, NECTIN4, NEDD4L, NEDD9, NEIL1, NEO1, NFATC3, NFE2L2, NFIC, NFIX, NHLRC2, NHSL1, NHSL3, NIBAN2, NINJ2, NINL, NIPAL3, NKX2-1, NOD1, NOG, NOL3, NPEPPS, NPHP1, NPNT, NR2C1, NR2F6, NR6A1, NRBP2, NRG1, NT5C2, NT5DC1, NTF4, NTM, NTN4, NUDT12, NUDT14, NUDT19, NUDT7, NUDT9, NUMA1, NUMB, NXN, NXNL2, NYAP2, OBSL1, OCA2, OCLN, OFD1, OGDH, OR5P2, ORAI1, ORMDL1, ORMDL3, OSBPL9, OSGEPL1, OSGIN1, OSGIN2, OSMR, OTUD1, OTUD7B, OTULINL, OVCH2, OVOL2, P2RY2, P3H2, P4HA2, PABPC1L, PACSIN2, PACSIN3, PAFAH1B1, PALM3, PAM, PAPOLB, PAPSS1, PAPSS2, PARD3, PARD3B, PARD6B, PARP14, PARVA, PATJ, PAWR, PBX1, PBX2, PCDH20, PCDHA10, PCDHA12, PCDHGB7, PCYOX1, PDE4C, PDE4D, PDGFA, PDK2, PDLIM2, PDPN, PDXK, PDZD2, PDZK1IP1, PEAK1, PEBP1, PEBP4, PEG10, PER1, PER3, PERP, PEX11A, PEX13, PFKFB3, PGGHG, PGM1, PGRMC1, PGS1, PHACTR1, PHACTR2, PHACTR3, PHETA1, PHLDB2, PHOSPHO2, PHYHD1, PI4K2B, PIAS1, PIEZO1, PIGQ, PIM3, PITPNM2, PKDCC, PKP3, PLA2G10, PLA2G12A, PLA2R1, PLAAT3, PLAAT4, PLAC8, PLAG1, PLCE1, PLCL1, PLEKHA1, PLEKHA5, PLEKHA7, PLEKHB1, PLEKHG4B, PLEKHG6, PLEKHH2, PLEKHH3, PLEKHJ1, PLEKHM3, PLLP, PLS1, PLS3, PLXNA1, PLXNA2, PLXNA3, PLXNB1, PLXNB2, PMM1, PNPLA2, POGK, POGZ, POLH, POLR2L, PON2, PON3, POR, PPARGC1A, PPFIBP1, PPIL6, PPL, PPP1R13B, PPP1R13L, PPP1R14C, PPP1R15A, PPP1R16A, PPP1R1C, PPP1R26, PPP1R9A, PPP2CB, PPP2R1B, PPP2R5A, PPP3CA, PPP4R1, PRAG1, PRDM16, PRDM5, PRDX5, PRELID3A, PRICKLE1, PRKAA1, PRKAB1, PRKAR1B, PRKCE, PRKCI, PRKCZ, PRKG1, PRKG2, PROS1, PROSER2, PRR15L, PRR36, PRR5L, PRRG2, PRRG4, PRSS12, PRSS16, PRSS22, PRSS8, PSKH1, PSORS1C1, PSPN, PTAR1, PTGS2, PTK2, PTK6, PTK7, PTPDC1, PTPN1, PTPN14, PTPN21, PTPN3, PTPRE, PTPRF, PTPRK, PTPRM, PTPRQ, PTPRS, PTPRU, PTTG1IP, PVR, PWWP2B, PXDC1, PXMP4, PXN, PYGB, PYGO1, PYROXD2, QKI, RAB11FIP1, RAB14, RAB15, RAB17, RAB25, RAB27B, RAB31, RAB3IP, RAB40C, RAB5B, RAD21, RAD9A, RADIL, RALGPS1, RANBP17, RAP1GAP2, RAPGEF2, RAPGEFL1, RAPH1, RARB, RARG, RASAL2, RASD1, RASEF, RASSF7, RASSF8, RASSF9, RB1CC1, RBFOX2, RBM11, RBMS3, RBP2, RBPMS, RCAN1, RCBTB1, RCOR1, RDH13, RDX, REEP1, REPS2, RETSAT, REXO2, RGCC, RGL3, RGMB, RGS9BP, RHBDD2, RHOBTB2, RHOBTB3, RHOF, RHPN1, RHPN2, RIC3, RICTOR, RILP, RILPL1, RIMKLA, RIN2, RIPK4, RNASE1, RNASE4, RNF128, RNF144B, RNF145, RNF180, RNF207, RNF39, RNF43, RNH1, ROR1, RORA, RORC, RPH3AL, RRAS, RRAS2, RS1, RTKN, RTKN2, RTL8C, RUSC1, RYBP, S100A10, S100A14, S100A16, S100A6, SACK1E, SACK1H, SACM1L, SAMD12, SBDS, SBSPON, SCAI, SCAMP2, SCAPER, SCARA3, SCD5, SCEL, SCN9A, SCNN1A, SCNN1B, SCNN1G, SCUBE1, SCX, SDC1, SDC2, SDC4, SDCBP2, SDR16C5, SEC14L4, SEC14L6, SECISBP2L, SELENBP1, SELENOP, SELENOW, SEMA3B, SEMA3E, SEMA5A, SEMA6D, SEPTIN10, SERINC1, SERINC2, SERINC5, SERTAD4, SERTM1, SESN1, SESTD1, SETD4, SFTA2, SFTPB, SFTPD, SGCB, SGCE, SGMS1, SGMS2, SH2D3A, SH2D4A, SH3BP5L, SH3GL2, SH3GL3, SH3GLB2, SH3RF1, SH3RF2, SHANK2, SHB, SHH, SHROOM3, SHTN1, SIK2, SIPA1L3, SLAIN1, SLC12A4, SLC12A8, SLC15A2, SLC16A4, SLC16A5, SLC19A1, SLC19A3, SLC1A1, SLC22A23, SLC24A3, SLC25A16, SLC25A23, SLC25A24, SLC25A27, SLC25A29, SLC25A36, SLC25A37, SLC25A4, SLC25A43, SLC26A5, SLC34A2, SLC35A1, SLC35A3, SLC35F5, SLC37A3, SLC39A13, SLC39A8, SLC40A1, SLC44A2, SLC44A3, SLC49A4, SLC4A2, SLC5A1, SLC5A9, SLC66A2, SLC6A13, SLC7A6, SLCO1A2, SLCO3A1, SLPI, SMAD3, SMAD7, SMAD9, SMARCA1, SMPDL3B, SMURF1, SMYD2, SNX1, SNX14, SNX21, SNX22, SNX24, SNX25, SNX33, SORBS1, SORBS2, SORBS3, SORT1, SOWAHC, SOX4, SOX5, SP5, SPACA4, SPACA6, SPAG1, SPAG9, SPATA6L, SPATS2L, SPICE1, SPIN1, SPINT1, SPINT2, SPIRE2, SPOCK2, SPPL3, SPRED1, SPRED2, SPRY2, SPRYD7, SPSB3, SPTAN1, SPTBN1, SPTSSA, SQSTM1, SRC, SREBF1, SREBF2, SSBP2, SSH3, ST14, ST3GAL4, ST3GAL5, ST6GAL2, ST6GALNAC2, ST6GALNAC5, ST7, STAP2, STARD7, STARD9, STK3, STK31, STK32A, STK33, STN1, STOM, STOX2, STS, STT3B, STX11, STX19, STX2, STX3, STX7, STXBP6, SULT1A1, SULT1A2, SULT2B1, SUN1, SUPT3H, SUSD2, SUSD6, SYDE2, SYNC, SYNE1, SYNE2, SYNE4, SYNGR2, SYNPO, SYPL1, SYT17, SYT8, SYTL4, TACC1, TACC2, TACSTD2, TAF1C, TANC1, TAOK2, TAPT1, TARBP1, TAX1BP3, TBC1D17, TBC1D19, TBC1D2, TBC1D24, TCEA3, TCEAL9, TCP11L2, TCTA, TCTN1, TCTN2, TDRD10, TDRP, TEAD1, TEAD3, TEAD4, TEF, TENT5B, TES, TGFB2, TGFBR2, TGM1, THNSL2, THOC5, THSD4, THSD7A, TIA1, TIMP3, TINAGL1, TINCR, TJP1, TJP3, TLE2, TM4SF1, TM7SF3, TMC4, TMC5, TMC7, TMED4, TMEM106C, TMEM109, TMEM115, TMEM125, TMEM150A, TMEM184A, TMEM245, TMEM25, TMEM37, TMEM41B, TMEM43, TMEM45B, TMEM50B, TMEM54, TMEM61, TMEM63B, TMEM67, TMEM68, TMEM87A, TMEM8B, TMEM9, TMEM98, TMEM9B, TMOD1, TMOD3, TMPRSS13, TMPRSS2, TMPRSS3, TMT1A, TMTC2, TNFAIP1, TNFRSF12A, TNFSF15, TNNC1, TNRC18, TNS1, TNS3, TOB1, TOM1L1, TOM1L2, TOP6BL, TOR1AIP2, TP53BP2, TP53I11, TP53I3, TPD52L2, TPGS2, TPPP, TPRG1, TPRN, TRAF4, TRAK1, TRAM1, TRIB1, TRIL, TRIM13, TRIM16, TRIM17, TRIM23, TRIM71, TRIOBP, TRIP6, TRIQK, TRIT1, TRMT44, TRMT61A, TRNP1, TRPM4, TSEN15, TSPAN12, TSPAN13, TSPAN15, TSPAN3, TSPAN4, TSPAN6, TSPAN7, TSPOAP1, TSTD1, TTC12, TTC22, TTC8, TTLL11, TTLL7, TTPA, TUBB4B, TUBB6, TUBG2, TUFT1, TWSG1, TXNDC11, TXNRD3, UBAP2, UBL3, UBTD1, ULK2, UMAD1, UNC13B, UNC13D, UPK3B, USP25, USP40, USP43, USP44, USP54, UST, UTRN, UXS1, VAMP8, VAPA, VCL, VEGFA, VEGFD, VEPH1, VEZT, VGLL1, VGLL4, VKORC1L1, VLDLR, VPS13A, VPS13D, VPS37B, VSIG10, VSIG2, VWA1, WASF3, WASL, WDR13, WDR17, WDR19, WDR6, WDR90, WEE1, WFDC10B, WFS1, WIPF2, WLS, WNT3A, WNT5A, WNT7A, WNT9A, WSB1, WTIP, WWC1, WWC2, WWC3, WWP2, XPO4, YAP1, YEATS2, YIPF3, YPEL3, YPEL5, ZBED2, ZBED3, ZBTB10, ZBTB16, ZBTB20, ZBTB4, ZBTB5, ZBTB7C, ZC2HC1A, ZC3H12B, ZC3H12C, ZC3H14, ZDHHC11B, ZDHHC16, ZDHHC2, ZDHHC20, ZDHHC23, ZDHHC7, ZFHX3, ZFYVE21, ZFYVE9, ZHX3, ZKSCAN3, ZNF185, ZNF19, ZNF219, ZNF250, ZNF254, ZNF277, ZNF334, ZNF33B, ZNF365, ZNF439, ZNF493, ZNF507, ZNF552, ZNF579, ZNF595, ZNF608, ZNF655, ZNF66, ZNF682, ZNF69, ZNF704, ZNF708, ZNF83, ZNF844, ZSCAN31, ZSWIM5
